Paper: PMC10874153
Gene lists read by software from the paper's tables and supplementary files (Rummagene). Names were converted to human gene symbols, whatever the organism studied; row order is not kept.

Column: sj-xlsx-1-tct-10.1177_15330338241232554.xlsx-S1-Table_S1_Differentially_expressed_NRGs
Genes (59): IL1B IRF9 CHMP1B SLC25A5 PLA2G4A VDAC1 BIRC3 IFNG FTL HMGB1 RBCK1 TNFRSF10B HSP90AB1 VDAC2 GLUL IFNA4 PYGM DNM1L SQSTM1 TNF MAPK10 FAF1 TLR4 CHMP5 FAS SMPD1 USP21 TRAF5 TNFSF10 GLUD1 VPS4B SLC25A6 PYGL AIFM1 SLC25A31 PYGB JAK3 PPIA CAMK2B CFLAR STAT6 HSP90AA1 SLC25A4 STAT3 SPATA2L TNFRSF1A CAPN1 TRADD PLA2G4C STAT5B BAX CYLD CHMP2A CHMP1A JAK1 FTH1 SPATA2 TNFAIP3 STAT5A

Column: sj-xlsx-1-tct-10.1177_15330338241232554.xlsx-S2-Table_S2_NRGs_significantly_associated_with_MM_prognosis
Genes (48): TRAF2 CAPN1 BAX BID JAK3 TRADD PARP1 MAPK8 PPIA HSP90AA1 VDAC2 STAT6 IFNB1 SHARPIN PGAM5 HSP90AB1 SLC25A5 FADD GLUD1 SPATA2 VDAC1 AIFM1 STAT1 STAT3 CHMP2B CAMK2G RNF103-CHMP3 HMGB1 SPATA2L CHMP6 STAT5B IFNG IL33 CHMP7 VDAC3 USP21 FAS CASP8 RNF31 CHMP1B VPS4B DNM1L TRAF5 PYGB TNFRSF10A PPID CAPN2 CHMP1A
